Paper: PMC12138416
Gene lists read by software from the paper's tables and supplementary files (Rummagene). Names were converted to human gene symbols, whatever the organism studied; row order is not kept.

Column: mmc1.pdf-12-Protein
Genes (23): A2M, ANKRD55, ATG5, COX11, CPLX2, DCAF17, EPB41L1, GFM2, HSPD1, KDM1A, KLHL32, METAP2, NOL4, PAX3, PDZD2, PON1, PSMD14, SNAPIN, STMN2, SYNE1, TADA1, TTC8, YWHAZ
